Paper: PMC10804810
Source: Rummagene, which extracts columns of genes from supplementary tables. Genes are given as human symbols even where the study used another organism, and not in the table's order.

Column: PRO-33-e4897-s001.pdf-2-GAB2
Genes (26): BEX3 GAB4 GLRB GZF1 IFT88 KCNH1 KCNH5 KCTD9 MPHOSPH10 MYH7B MYO9A OBSCN OSCP1 PLEC PYURF RAD17 RD3L RHOG SENP5 SF3B2 SNX19 SPOCK3 ST3GAL3 TSSK2 TTC28 TYW1
